Source: Rummagene, which extracts columns of genes from supplementary tables. Genes are given as human symbols even where the study used another organism, and not in the table's order.

Genes (7): CD59, CFHR5, CSF1, FH, IL10, IL6, STIM1
Column: fimmu-11-01402.nxml--Immune_system_component
Caption: soluble regulators such as FH and membrane bound regulators including CD59, CD55, and CD46 (**Table 2**)  Immune system components associated with Glioblastoma multiforme (GBM) microenvironmentCytokineIL-10TGF-βIL-6CSF-1Complement systemFHC1-IACD59CFHR5TAM

Paper: PMC7379131
